Source: Rummagene, which extracts columns of genes from supplementary tables. Genes are given as human symbols even where the study used another organism, and not in the table's order.

Genes (112): ABAT, ABCC5, ABCG2, ADRB1, AHR, AKR1B1, AKT1, AR, ATP5F1A, ATP5F1B, BAG1, CDK4, CDK7, CDK8, CHM, CHRM1, CNR1, CNR2, CPT1A, CRABP2, CREBBP, CTNNB1, CYB5R3, DNMT1, DUT, ESR1, ESR2, ESRRA, ESRRG, ETFDH, FCGR2A, FNTA, GSN, HCK, HDAC1, HDAC2, HDAC3, HDAC4, HIF1A, HLCS, HNF4G, HSP90AA1, HSPA8, ITPA, KIF1A, LCK, MCFD2, MED1, MTTP, MYH14, MYH7, MYO1D, NCOA1, NCOA2, NR0B1, NR1H2, NR1H3, NR1H4, NR1I2, NR1I3, NR3C2, NR5A1, NRIP1, OPRM1, OXT, P4HB, PCSK2, PGR, PIK3CA, PIK3CD, PIK3CG, PIK3R3, PIM1, PLA2G7, PPARA, PPARD, PPARG, PPP5C, PRMT1, PSMD1, RARA, RARB, RARG, RBP2, RORA, RORB, RPS6KA1, RTCB, RXRA, RXRB, RXRG, S100A2, S100P, SCN1A, SEC14L2, SLC12A1, SLC16A2, SMAD2, SOAT1, SOAT2, SRC, STK17B, TAP1, THRA, THRB, TOP2A, TOP2B, TP53, TRPA1, TRPM8, TUBB1, VDR
Column: ijbsv12p0594s3.xlsx-Table_S6-Unnamed_2
Caption: Table S6-Table S7  Click here for additional data file

Paper: PMC4852206
